Paper: PMC5940770 (part 17 of 49)
Gene lists read by software from the paper's tables and supplementary files (Rummagene). Names were converted to human gene symbols, whatever the organism studied; row order is not kept.

Column: 41598_2018_25357_MOESM4_ESM.xlsx-Pathway_database-Unnamed_58
Caption: we queried the induced DE genes in the MSigDB database32. Nine of the top 1**5**  Supplementary table 5
Genes (598): INS USP4 DYRK1A CDC42 RPS27A PSMA4 LAMA3 BTF3 EGFR PPT1 SAC3D1 H2AC11 YWHAH AGTR1 CSF1R H4C11 NDUFS2 CXCL9 HAP1 ECPAS BIK PCYT1B CDKN2D CACNB2 SMG1 TUBG1 MAPK13 SMC2 CALM3 CCT8 MIOX CDK9 GLMN GCK KIR2DL1 ID2 GOPC BMX MYCBPAP PIP5K1A NUMB KCNJ11 PLCB3 BCL3 PDGFD ITGB5 RAB31 VAMP2 PLA2G4C APC2 PSMD7 CABP1 MRPL12 PSMD1 ASPRV1 MAPK12 CDC42BPB MT-ND6 MAP3K20 PAK1 BSG DGKE HRAS CSK CCR3 MAPK10 PIGU CBLB CCL14 LARGE1 CHRNA6 CCR2 KCNA5 CKAP5 F10 SEH1L PTGS2 NUP37 SMTN IPO5 TNK2 CDC45 HIP1 RAN PIGS DICER1 IL11RA APOD PRKACB GYG2 GUSB FOXF2 PLA2G15 FOS WAS CSN2 SEC61B PCCA H4C3 EXOSC2 IFNA14 ZER1 RAE1 IFNA10 NFYB MECP2 PPARD KCNQ1 NLRC3 PELI2 CTSS LIMK1 CTSA APOC3 PEX14 POLR2L MAPK8 NPY2R CD86 CHST10 CCL21 COL9A2 APPBP2 PCNT CNTFR RPS13 TGM5 PLCB4 PARK7 MAPK3 SNRNP200 MAP2K1 ADCY9 MMP12 POFUT1 KIF2B XCR1 MYF5 MAPK14 NR2E3 POLA1 HEXB CEP290 RAC2 PIGB CSGALNACT1 UBE2D1 FRS2 CXCR4 NRXN3 NEXN CXCL13 PTCH1 KCNA1 OR10Z1 BAG1 RPS6KA4 EIF2AK3 RPL29 RBFOX1 SFTPD DIO1 PSMD8 SOD1 HMGB1 BORCS8-MEF2B CETN3 BLVRB MRE11 GPS2 IGFBP4 MYBL2 WASL NFKBIB ELK4 GCHFR UBE2H PIN1 SLC4A2 SOS1 CCL5 ETS1 HUNK BRCC3 HIPK3 RNASEL PPP2CB PLG CSPG5 HLA-C RXRB NDUFS8 DARS1 COQ2 BCL2L10 H1-3 PDGFA KIF11 LAMB2 CHRNB4 CORO1A TUBGCP4 RBX1 PECAM1 OR1G1 NFKBIA DPM1 FARS2 KCNS3 TOMM22 PKD2 MCM2 MRPS18C PGK2 GABARAPL2 TARBP2 STAT5B ATF6B SIGIRR NDUFS3 ADIG GHSR GRIA1 HDGF MDM2 PTPRO EPB42 GAD1 INTS10 OPHN1 CP KPNA1 IL1R1 NUP62 CCR1 KLKB1 NCOA6 HOOK3 RPH3AL BRS3 TP53 VEZF1 ARPC5 PLA2G2E DEFB4A FLNC VIM CER1 E2F2 CA4 SMAD4 BABAM2 FAF1 BAX CLTA PTPRZ1 DERL1 PIAS3 COX7A1 HUWE1 MAP3K7 CUL3 RICTOR IVL CHRNA1 BTK REG3A CXCL1 TOB1 TCF7 PAK3 CACNA1C GRHPR HPRT1 CHRNE DUSP11 MAN1C1 COX6A2 DUSP22 MAGT1 BCL6 RHOG CENPF SNAI2 CD248 NTHL1 CHD2 DUSP9 DOCK1 PIGF PDC IL17RD IFNA13 CTNNBIP1 ASF1A PLA2G3 APOA2 IL4 CSH2 CRP SLC39A5 CIITA MGRN1 RANBP2 CTSV DBT IKBKG RTN4 MMP1 VEGFD THY1 TAB3 PSMD9 UGT1A5 CARD10 ICA1 CD160 SLC15A4 CHRNA7 SMPD2 CDK4 AKT1 RRM1 GNG7 NBN APBA1 KCNJ10 H2AC20 RB1 OPTN ADRA2C CHD1 CACNA1F UQCRC1 CX3CL1 HPS4 CXCL12 KIR2DS5 BIRC6 PTS CUBN TPT1 BMF GABBR1 CDK6 HNF1B PIP4K2B TRIM28 PSMB7 NPAS2 NFATC1 H4C12 DNALI1 SLC25A11 FBP2 ATP5IF1 PSMC5 DDR2 GLIS1 DAXX PSME4 GJB2 HCRT PRKAG1 UNC119 POLR2G PIK3CA CCR6 MYH6 DYRK1B PRG3 UBA52 GNA15 SNRPD1 PSEN2 SECTM1 PSMD3 DUSP8 NTRK2 NME2 CREB3L3 SUPT4H1 GRP APH1B SLCO1A2 HRH1 LITAF RPL3 HIF1A ELOVL7 ELANE SPN SKP2 NOP56 PRUNE2 CRTC1 USH2A PPM1A MAP3K4 TIAL1 SAA1 SIRT1 CPNE3 PSMD4 UGT2A3 ATP10D ARIH2 LIN7A PTH PTPRC CERS5 GDF15 OPRK1 RPL23A XRN1 COG5 CDK5R1 PPP3CB HAO1 RUNX1 NCOA3 MPI FLNA CYP8B1 CTSG BNIP3 RPS15A MAGOH SPTBN1 CDA COX5B TRAF2 TOMM70 CEBPB B2M TOP2A AP4M1 POLE2 MAP3K3 SESN3 ATRIP F2 POLR2I PIK3CD USP33 CHRNA2 KL PKHD1 KCNMB4 HRH3 MATK CLN3 SMAD3 CHD4 UNC5A CRIPTO PRIM2 IRF7 SPOP IRF4 RNASE3 PSMD10 DSTN PDPK1 DMPK BRD7 RXRG CARD8 FAH FGF10 KCNC4 BARD1 BPTF CIB1 ERCC4 PDS5B KPNB1 YBX3 SMC1B AIFM1 GTF3C4 PSMD6 MAPK7 PSENEN GLRA1 TIMM13 EDF1 ERN1 HSPA2 PSMB9 PTGES LAMB3 HOXC11 MED26 NLRC4 FGD3 HCFC2 CSF3 NOD1 H2AC19 PYCARD H2BC26 RDH12 POLR2B NDUFA8 RELA CCL3 DHCR24 EIF3I AQP8 GBA3 DHX38 RRAS DHX8 MSH3 NRG4 FBXO4 NME1 ITPR3 NPM1 DFFA CCT8L2 MDFIC TAF2 UGT1A3 NOL3 MYH15 HSF2BP RPL10 HDC RHOA PPP3CA DOP1B VANGL2 APOBEC3G EREG EIF3F TTC1 CNTN4 GFUS TLL1 EGF PA2G4 CCL19 RPS6KA1 FGB TSPYL2 TUBB4B PHEX PQBP1 ORC1 PSME2 CDKN2B UBE2N RAF1 EP300 PPP2R1A CUL5 BTG1 RASGRP4 CCND1 RHOH STX1A PPARA CAMK2A GABRA5 LAMA4 ST6GALNAC3 MAP2K3 NCAPD2 MTMR2 BFSP2 ADRB3 PAM SLC15A2 CCL7 TGFB1 CACNA1D CYP4F2 COL10A1 LEF1 CHRM3 FOSL1 CD2 RAB13 CBY1 NSD1 PTPN6 DSE GAP43 NOTCH4 CDC25C KCNK4 PSEN1 GJB1 UBE2I CD28 POP1

Column: 41598_2018_25357_MOESM4_ESM.xlsx-Pathway_database-Unnamed_59
Caption: we queried the induced DE genes in the MSigDB database32. Nine of the top 1**5**  Supplementary table 5
Genes (591): PIK3CG PSMD9 ICA1 RNASE6 DYRK2 DOCK2 DBNL RASA1 SOCS1 NUP43 ASH2L PSMB8 MID1 IDO1 CHCHD4 FABP3 AGTR2 IL6 BIN1 COCH RAN PLA2G4A FOSB NPC1L1 CEBPD SFN ADCYAP1R1 BMF NOS2 EMCN DRG2 OTX2 FGD1 PSMD5 CTRL EED TLL2 CALCA NOP58 SBF1 ID3 PDPK1 DGKD COG6 SORBS1 RPL30 PIP5K1A KCNA10 CDK6 CHUK CHAF1A OR11A1 BCL6 NDUFV1 LRP5 H2BC21 TAF4 DDX11 BAX RPS6KA2 RBM8A GCNT2 TSSK2 VAV1 CCND2 CACNA1C CRIM1 LMAN1 PSMD11 ATF7 MAML1 SMAD4 ST6GALNAC4 MRPL23 EGFR MAP3K5 FLT1 POLR2H MYF6 FRS3 HES6 RACGAP1 HERC1 TRAPPC4 DERL2 TONSL ADRB1 BDKRB1 PDGFB DHX8 TP53BP2 TIMM17A CNTN6 UBE2V1 BMP6 NOD1 F2R PDK1 KLHL27 PF4 MRPS21 HLA-DPA1 NOL4 SHC1 CFTR SIKE1 SIRT2 KIR2DL2 CDKN3 GXYLT1 DFFB LTC4S YBX3 EIF3G NFATC2 RDH16 PPP2R1B MAP2K2 LAMC1 SEMA3A PIAS4 PIGC H4C12 HSPA2 CYB5R3 SAMD4A CRLF2 UGGT1 ENO1 EIF3J RANGAP1 PSMD7 BCL2L11 ELOB MYC NOD2 KCNJ12 PSMD4 IPO7 SNRPD2 CARD11 UBB RRM2 IGSF5 GTF3C5 RHOT1 TNK2 CSNK2A2 MYH2 YWHAE APTX CD96 CYBB GJB6 PIN1 SHISA5 CHRNA3 ASH1L OGG1 RPS16 DGKA GLA FSHB CACNA1E GYS2 CTSA H3-4 PLA2G5 H4C4 KEAP1 NFATC4 BIRC3 PARN MAPK11 FARSA MAN1A2 CD19 PRKACG GDNF JMY KIF15 CCR5 BRD8 PIGV DBF4 H4C13 ERCC5 PSMA1 CTCF KPNA2 OR1I1 LAMC2 RIPK1 INPP5J KCND3 MED1 DPM2 NDC80 SCAMP1 DAZ1 CCL23 TPD52L1 XIAP F2 AKT3 APOF OPRK1 MAP3K8 CCR7 MCM3 MAP3K7 CKAP4 CD22 RPS15 C3 UQCRH DUSP6 HNF4A PAWR CKAP5 KCNV1 FCGRT MAPK3 CHRNG SCN11A MAPK13 ERN2 PRPF18 BRAF SLC16A1 ATP11A ELK3 DOP1A UGT2B10 VAMP7 PAK4 DPH3 HRH2 APOA1 EPAS1 SLC2A1 GNG8 CCL5 CCR3 KCNN1 HMGB1 PPP3CB MAPK8 OPRL1 PPM1B GRM4 CHRNA7 PSMC6 PIGK PRKACA PAK1 BUD31 STAT1 CYP4F3 SPTBN2 PTGES3 H2AC20 GLRA2 GJB2 FXYD5 PLAUR UGT1A6 SPDYA PTPRC H4C16 BAD CSNK1A1 BAG4 CCL7 PYDC1 APOA4 APOE NTRK3 KIDINS220 RAB33A RASGRF1 ATN1 MDFIC IFNA14 E2F3 NLRP2 CDC42BPG SMG5 CDKL1 CAT HSPA4L NR6A1 FMO1 KCNK5 PYCR1 SYT1 CHRND COX6A1 THY1 HPS1 PIGT BTK MEIS2 CUX1 TSG101 KCNQ2 TRIM27 GNPAT EXOSC7 CDC42BPA USP5 SEC61G RCBTB2 CTSB FGD4 CCNH PTPRR FARS2 GNAQ RPL29 DYNC1I1 DIO2 CACNA1D LCK H1-4 RTN4RL1 NDUFA1 CCL8 MMP10 KIF2C CALCB GATAD2A MED27 RELA METTL3 PEX16 RPL3 POLB MTOR PIP5K1B COX7A2L KCNJ11 UGDH PTCH2 CD5L CREB3L4 UBE2K OPN1SW CAMKK2 IFNA16 NLRP14 POMC COQ3 GNA11 MDM2 IRF8 PPP3CC PDGFRA UGT1A4 GABRA6 KCNA6 PTPN7 ORC2 CDKN1A SUPT5H PLA2G1B CXCL16 ZW10 FH IL1R2 CYP2J2 PPARG AQP9 VDAC1 UXT PSEN2 ARNT2 CCL2 CSF2RA GCGR SLCO1B1 CHD3 CYSLTR1 TOM1 PSMD10 SLC25A15 DUSP12 HS3ST1 ARRB1 PSMC1 MTMR3 SPRED1 HLA-DMA APH1A NDUFS3 SIT1 SMAD3 CX3CR1 LGTN SIRPG MYH7 H2AC12 HAO2 MEF2C EREG PIAS2 CDC27 RAC1 CTSZ PURA PIK3CB ANOS1 NHEJ1 BRCA2 HTR1B FBXO44 RASGRP4 CLPX GAD2 BNIP1 SHROOM2 PPP1R8 PLCB4 MTA2 CXCL13 IL12A PSMD8 ZIC1 MAGT1 MAPK9 TOP2B TNF RBPJ NME1-NME2 APBA1 PPP2R1A GABBR2 KIR3DL1 PCYT2 CIZ1 CHRM5 TGFB2 TCF7L1 GDF5 DGKZ VCP PSME1 INS INTS12 SNRNP40 BNIP3L TGFB1 PHLPP1 NDUFS4 CDC6 YKT6 ADRM1 CXCR1 PBRM1 CNTN4 XRCC4 FYB1 LLGL1 CLIP1 ERCC6 HERPUD1 IKBKE CIRSR RXRG CASP1 SNAI1 PTH1R AVPR1A CACNA1H HOOK2 ATXN10 KLB COX15 PSMF1 CDKN2C ADRA2C IGF2R GPX3 XRN2 SLC4A3 BABAM2 DHX9 PCCB NCOA6 IKZF1 PLA2G2F ERC1 APBB1 OPHN1 RIPK2 PKMYT1 CUTA EIF4A3 SPI1 RPL10A CLCN3 RAD9A CDK7 CD300C SRPK1 PARD3 APPL1 POLR2C PGM1 PCBP4 SLC39A6 AIFM2 SMPD3 CXCL10 NUP85 ROCK1 POLR2J UBE2D3 OPRM1 SASS6 ITGB6 GSK3B STARD3 COX6B1 DHCR24 CUL4A CHD2 DLG4 FGF11 PDE6G CSRP1 CFL1 LTBR PLA2G15 ZAP70 GLIS2 MCTP1 LAMA5 MMP13 FGG POMGNT1 GALK1 BRCA1 CETP NRAP CXCL12 CAMK1 PROC SAE1 PDIA3 CTSO DUSP9 BBC3 PSMA5 LGMN YWHAQ HPGD CDK2 MAPK14 UNC5B PRKAG2 STUB1 LAMA4 TBXAS1 COL9A3 OIP5 SRC PLOD1 CALR BTG1 CCL3 GRIA2 POT1 GUCA1A ITPR2 MSH4 CCL22 SLC16A7 ECM1 EP300 NDUFA9 IL17F CLTC DMC1 SMC3 RAB3D ZNF148 COL11A1 INSR HIVEP3 PELI3

Column: 41598_2018_25357_MOESM4_ESM.xlsx-Pathway_database-Unnamed_60
Caption: we queried the induced DE genes in the MSigDB database32. Nine of the top 1**5**  Supplementary table 5
Genes (568): VAMP4 CHRNA7 ZCCHC7 NPM1 ITGB7 PLA2G2A RAG1 RHOT2 EBI3 PSMD11 GAB1 ERCC5 BCLAF1 LMAN2L CDKN1B MAP3K8 ATXN3 EIF3H PSME1 EIF4A3 ESRRA PRKAG3 MTMR7 UCHL5 GTF3C6 ATP2A2 LAMB1 HTR1D MGAT2 ENPP2 CDKN1A YWHAZ PDPK1 TOM1L1 PSMA6 QDPR PGM3 EIF4A2 XRRA1 UGT1A7 DUSP8 NDUFS7 PRPF19 APOL1 APOA2 CDK11A SDCBP2 MED12 PSMC2 PPT1 ERC1 UBE2L3 CYCS CD33 IQGAP1 DFFA KPNA1 CDT1 NR0B2 NDUFS4 CREB1 MMP11 PIGF GLRB KCNK6 TUBG1 CRIPTO SMC4 CCL3L3 GDF9 PEX19 TPRKB KIR3DL2 H3C15 HIPK2 CEBPG PLA2G7 SMPD4 LTF SMAD4 TPR SPN GABARAPL2 HLA-DMB ADI1 MAN1C1 POLR2K FAF1 ERN1 PIGY CAPG FARSB IGF2R RETSAT HPS4 NEUROG3 PSMD8 MRPS22 VAV3 P2RY11 PURB KNTC1 CLDN16 NNT TOP2A CALML5 RNASEH1 MAPK1 COL4A2 THEM4 JUNB SIRT4 POLD1 E2F2 SLC20A1 PIP5K1C GALNT5 INHA TSSK3 NEDD4 PPP2CA MCM4 OPN4 MAPK12 HSP90B1 EID2 HSPA6 RPL30 RND1 BRCA1 DMPK SLC39A7 HNRNPAB MAPK3 PPARGC1A CXCL13 FOSL1 IPO5 SLC2A4 PSMD5 NME5 ARSL MAPKAPK2 MMP14 MYH11 VCP RPS15A DYRK2 NFATC3 SLC25A22 CCR8 INPP5K VAMP8 NOD2 CASP8AP2 MYL2 DDX19B CTNNBIP1 DIO3 SHC2 CREB5 G3BP2 PLA2G3 SLC17A2 CBR1 NLRP3 CCL23 PDE6H STS IRS1 TNFAIP3 AVPR1B TGFB3 ILK ORC1 CHRNE RBX1 FYN ASF1A ISL1 CHPT1 TAF5 CSF3R ALCAM MEF2D PEX14 SCAMP2 TSC2 UBE2V2 IKZF3 IFNA16 IFNA17 PSMD12 CTSK BCL10 APC COL4A4 CALD1 RBBP4 ADRB2 FPGT EHD1 DHX9 PLA2G4B VEGFD RAB35 PIK3AP1 FPGS H4C5 CACNA1F OTX2 CCR4 CDIP1 LIMS1 PTPN9 SLC4A4 KCNJ12 MLYCD NAP1L1 GLB1 GTPBP4 MEN1 CHRNA4 BRIP1 ENO2 GCK CACNA1E PGR POLR2D PLCE1 ERGIC1 E2F4 CXCL2 ERCC6 NUP88 MAPK14 TNFSF13 ELANE CXCL11 PHF21A GLIS3 SPTA1 BNIP2 H2BC21 CHRNB1 TCF7L2 NCOR1 ELF4 KCNN3 NDUFAB1 CTBP1 SEMA3E CD24 THY1 RAC1 CSF1 TGFB2 ART1 COX7B OPRL1 PSME2 CCL8 F7 GABRB1 SLCO1B3 DERL1 GYPC KLHL3 ARAF ZDHHC17 KCNA2 PKMYT1 DDX21 COG7 OR1J1 PTH2 BOLL FLT4 PIP5K1B PGM2 PAK6 PROS1 KRAS RPS27A PFAS PYGB MRAS CARD8 ECPAS CRKL CITED2 CAMK2A GHRL ARF1 RDH5 SHISA5 ZBTB16 PPP2R5D GNGT1 TAP1 DYNC1LI2 PCBP4 HCRT PRKCB GJB3 LRP6 NFKB1 DGKD SERPINA5 CXCR3 CACNA1S MCTP2 IL9 SMG6 CYP19A1 PDGFRA RIPK2 TTK DYNLL1 COMT CDK5 KPNA3 TFAP2B DIABLO SNAI2 PSMB9 SORBS1 CHAF1B CD1D TAF1 CXCL1 KCNJ14 PTHLH SCD BTK PALB2 ASH2L BCL2L2 GNB1 PSENEN KLHL13 PPP3R1 APPL2 ECT2 GCM1 DSCAML1 CCND3 KIR2DL3 NFE2 MAP3K6 YWHAG FARS2 CCL5 GHRH FGF2 POMT1 NELFE FADD PLA2G6 CDKL5 PDGFRB COMP GABARAP USP6 SNRNP70 PSMD6 PEX1 IL12B COL11A1 PRLR FMO2 DDX17 APOC3 COL13A1 NTHL1 PLAGL1 RASGRF2 DHPS POLR2I COX6A2 C3AR1 GALR1 COQ2 PRIM1 DAZL SCN1B MSH5 MAPK11 GFPT1 KIF18A CLASP1 MNAT1 PPP3CC RPL31 CCR1 PIGU PDSS1 RTN4RL2 MAML2 FLT1 MAPK9 GYG2 BCAR1 REL CXXC1 CANX ADGRB1 CHD4 EGR1 CYP4F11 NUP62 ITPR3 PIGO ECSIT DOP1B CYP4F8 PREX1 CDKN2D FGD2 RPS6KA1 MED29 KCNB2 PTPRT OR11G2 POU2F3 ROPN1B ALK DHRS3 TGFB1 RB1 CXCR2 CDC42BPB PPIH APLNR MYH3 ELOA ID4 KCNQ3 H2AC13 LIG1 RANBP2 TANK AGER BRD7 ESR2 PPM1D NDUFA10 KARS1 CSNK1D ORC3 PPP2R1B LTBP2 HCFC1 BDKRB2 STAT1 RCC1 GXYLT2 NME2 FABP6 CTSS RAF1 STAG1 CUL5 ATF7IP CARS1 BPHL BNIP1 HRH3 URI1 CYSLTR2 CLCN3 GNA14 RIPK1 UGT2B11 PTGS1 IL2RA APOA1 SOS1 COX18 PIK3R1 GUCA1B CYP39A1 HMGB1 UBB SRPK2 PARD3 SPRED2 SOCS1 PAK1 PRKACB COX6B2 RRM2B CRK HRK CARD11 PSMD1 SLC16A10 PPP1R17 H4C13 DNAJC1 MED1 RPS6KA3 CNTROB MAP2K1 SIT1 HMGB2 LSM1 H2AC18 H4C16 PIK3CA FLT3 MDM4 PRL PSMD9 CDA INTS2 HLA-DPB1 PPP1CA CCNK SOCS3 EFNA3 STAT3 ETF1 PSMA2 PDIA5 LYN PATJ MRPL32 PRKCA COQ7 NOL6 AIFM3 ATP11B TNKS GRIK1 ENO1 SPTBN4 UGT1A5 PICK1 SSH1 CTCF FBXO6 CLEC2D RPS17 BIRC5 TIMM17B MLST8 KCNE1 BRSK1 DPM3 OXTR ATG3 HSBP1 FGF12 CDC37 CHD3 ICA1 HMGA1 CHRNA1 GALNT17 PLK1 HPGD DCTN2 ROCK2 NUP50 GNAS HPRT1 IFT81

Column: 41598_2018_25357_MOESM4_ESM.xlsx-Pathway_database-Unnamed_61
Caption: we queried the induced DE genes in the MSigDB database32. Nine of the top 1**5**  Supplementary table 5
Genes (571): COL15A1 CHEK1 CDKN2A RPS16 PLAA BCL10 PTPRZ1 DPEP1 CYP46A1 RPL10 DHX38 GABRB2 FBXW11 MASP1 KPNA4 TSPOAP1 ORC2 SERPINA1 CCR10 ECE2 PSMD10 SPHK1 UGT1A8 EGF APTX IFI16 JUN TGFBR1 POLD2 CAPG INTS3 H3C15 PLCG1 CBR3 ALS2 NEDD4L CLTA KCNC1 STAT1 EIF4A3 CCL3 SPTAN1 ITGA2B PRKACG CDKN1A DBF4 PIGS CXCL3 NMUR1 EP300 CLN3 APOM CLASP2 GJB4 TRIM25 NOS2 PSMD9 UGT1A6 CACNA1F ATP11C SLA2 FABP7 CCR5 GAD1 TLR8 BAP1 IQCB1 EDA2R RICTOR SOD1 CASP9 PCNA NCK1 LRIG1 OGDH PDPK1 PIGV COX6B2 SCN2A EIF3I RIMS1 MGAM KCNN4 MED13 AMFR CCS IFNA17 RPS29 GM2A NFKBIA MAN2B1 CHRNG MAPK8 PDC HSPA5 IPO7 NME3 SLC4A5 COX10 TSSK4 VAMP4 PPP3R1 COL18A1 TUBD1 BCL2 PSMD7 HSPB1 BRD8 NDUFS5 RNGTT MYH4 RNF125 HMGB2 MEX3B BUD31 PIK3CA SCAMP3 UBE2L6 PSME4 ERCC5 IRS2 CHRNB2 MRPS24 RERG PPP2R5A PIK3CB NOL8 IL3 BIRC6 TAX1BP1 MARS2 INHA RARS1 CHRNA6 COX8A EFNA4 CXCL2 AIP H2AC14 HUS1 STAG2 CSF1R GHSR HSD3B7 HPS4 SHC3 RAN CD3G APOL2 ECPAS AVIL KPNA3 PPP1R1B CACNG1 ARF3 CFD LIMS3 PSMD13 SLC16A3 PPP1R10 E2F3 PSMA7 KCNE2 ECD CRIPTO BID KCNK7 KIF20A GYS2 PTPRA GABARAPL1 SLC17A3 ELL2 MMP15 ADRB3 H2BC9 ICA1 ERCC8 HSP90B1 MCM5 STEAP1 CLOCK CAMK2B INHBA PTPRC MAP2K2 ATG4A ROBO1 NDUFB1 GALK1 PAK5 H3C14 TIMM23 RTN4 SDHA FASTKD4 PLCB1 GNGT2 ELMO1 ITGB1 DAXX SLC27A2 CYSLTR1 PAIP1 NANP PARD6B SSH2 DCT HCLS1 CD274 LIG4 HPS1 VAMP8 LSM2 PYGL POLR2K TNFSF14 CDK11B PLA2G4A MARCKS CDKN1B RPS18 CYP51A1 KAT2A MAPK12 ASH2L PHLPP1 SORBS1 DDX18 ELK3 POLR2L FUT1 DUSP2 POLR2E RNASEH2A PFDN5 RELA PLK1 CD160 CDKN1C APOE GNA15 PEX2 DRG2 COG8 THRAP3 LAMB2 MAPK1 KLHL20 KIR2DL4 UNC5C SLC35B2 PPP2CA MED12 FOXL2 HIRA CCL24 ITGB8 GLRA1 HAS1 CEACAM8 PIGK MTSS1 CADM1 NPM2 MAPK3 GRIK2 PIP5K1C GAMT GFRA2 SIT1 CDC45 NELFCD ID1 CHRNA2 KCNA3 HLA-DOA PLA2G2C PDSS2 PLA2G4E BMF RPL31 APOA4 RAC1 PTPRR CXCL10 IFNL1 NFATC4 PRPF3 GUCA1C PPP3R2 CACNA1G MGAT4A CALCA MAP3K7 KCNJ15 RPN1 PSMA3 PSME2 RGS3 FGD4 ERN2 FLT3LG THY1 IL12RB1 H2AC18 DGKE TGFB1 PSME1 FMO3 PMM1 BNIP2 ATP2B2 GMNN TRIP6 PLP2 SIRT5 ZBTB16 F9 CEBPZ PPM1G PLK4 DERL2 BTG2 HASPIN TPP1 VAV3 MAPK13 PECAM1 FOSL1 CXCR4 BRSK1 OR1J2 CLPX CUX1 TAP2 NUP54 PSMD6 MAP3K20 RBP2 AVPR2 YIPF6 SOS2 COX6C ERGIC2 NAP1L2 GET3 PDS5B CCL8 HCCS C3 S100B EHF DLD FCMR FABP1 SIAH1 P2RY11 SMG7 HTR1E PSMC3 ELF3 CTSW GALR2 UBE3A MAML3 NHERF4 MAP3K9 RPS27A H2AC19 TPD52 GAB2 SPTBN5 IGF2R DPH3 PKLR BRCA1 KLRC1 CD33 MMP13 ARHGEF10L GFPT2 SEMA4A DCTN3 CCR2 HNF1A ADORA1 USP9X MYL3 YWHAE TUBG2 POLR2J GNB2 CD300C CLIC1 PEX7 CPNE6 FGF13 APOA2 PSMD12 PLD1 CTSL TRIB3 CHUK AGPAT3 SP100 TAF6 HTR3A MXD4 UGT2B15 COL4A3 DDX24 CDIP1 SRSF1 SLC39A8 PARD6A IL17F RPS6KA2 GEMIN5 CDT1 MED30 NDUFA2 BCL3 HJURP RRAS NFE2L3 TPST1 H4C6 SUPT4H1 SNRPA1 MTOR KCNQ5 NUP93 CRMP1 HELZ2 KL ORC4 ISL1 IL18 RHOA INSL3 VDAC1 PITX2 ARTN CARTPT CHD4 CRKL PLEKHA1 PRG3 PSMC1 CREB1 CLDN16 RAB3A PTGS2 OR11H1 BNIP3 CCR9 MAPKAPK3 STAT3 GRB2 PRKACB MAPK10 COX6B1 SPDYA CARD11 KIF1B PDIA6 OTUD7B NSDHL APC2 RPL17 RASGRP4 FOSL2 ART3 PRKCB FARS2 CANX CCNT1 MCM3AP TNFRSF14 GDI1 SOCS3 HTR1A TWF1 CDH13 RHOT1 LIG1 HLA-DQA1 DFFB CUL1 STUB1 TRAF6 TK1 NCBP1 PEX10 IRAK1 PIK3CD EIF1 NF1 NCR1 ZNF675 CXCR3 FAU CTBP1 ENO3 COX17 DRD5 DYRK3 RPS6KB1 PRIM2 BIN3 FN1 FAS RHEB MAD2L1 IFNA2 PPP2CB IQGAP2 CTBP2 PDGFRB NDUFS8 LTBP2 DUSP9 EEA1 CSNK1E KRT1 HFE JAM2 NCOR2 GHRHR PIK3R2 RCC1 SCD5 PPARD CYP4A11 C5 RANBP9 ITSN1 PTH2R RPS6KA5 MVD GRK2 ATIC CRK DRD1 ENPP7 NBN FLNA DDX25 SFTPD CREBBP MALT1 CDC42BPG OGG1 E2F5 FASLG EHD2 MKNK1 CFAP45 ERCC6 CXCL12 PRKCG SLC25A3 GNAT1 RDH8 CCNE2 CARM1 MYH3 DYNLL1 MRPL40 ETV1

Column: 41598_2018_25357_MOESM4_ESM.xlsx-Pathway_database-Unnamed_62
Caption: we queried the induced DE genes in the MSigDB database32. Nine of the top 1**5**  Supplementary table 5
Genes (567): LAMTOR5 CCDC88C STAG3 KRT14 CUL2 RPS6KA1 MDH2 RAB3B PSMF1 JUP PTK2 ITGB2 UBE4A PPP2CB GNPAT KCNJ16 PTPN6 NFKB2 KCNG2 HTR1B CYSLTR1 RNMT CCR6 RPL24 BRCA2 PIK3CB MAPK14 OPA1 DUSP3 KCNJ3 PSME1 FPR1 PIGY SCRN1 CXXC1 LAMP2 TGFBR2 CYP7A1 CHRNB4 NLK SLC27A5 SLC44A2 SLC17A4 CXCL3 UGT1A7 GALR3 AGTR1 MIOX BCL2A1 PSMC4 CCL25 KAT2B GEMIN6 SPR MYH6 STAT2 BCL6 RAB3D ERCC3 LAMB3 DAD1 PLD2 LAMC1 DDX11 DYRK2 GAD2 PICK1 BRSK2 BCL2L11 EML1 APP UBA52 STEAP3 IFI16 CCR2 CSF2 TK2 SPDYC CD4 MDFI EFNB3 CASP9 NR6A1 YWHAG CDIP1 ETV5 SDHD PSME2 EGFR PLEKHG5 RUNDC3A SEMA3B CALCOCO1 PLA2G4C PLCB2 MAPK13 FOXD3 MMP14 RHOT2 COL16A1 TONSL CACNA1H TNFSF13 DDX17 FOXP3 DDX39A EPAS1 NAP1L3 GATM ELOC DLST PIK3CA BMP10 PPP1R13B SLC22A12 TRIM23 CSNK1A1 CRIM1 PPP2CA DMC1 PSME4 ERGIC3 EHD3 IRAK2 PLA2G4A MAMLD1 CALCA MAPK1 PARP9 COX15 SPTB PSMD14 MRPS28 DFFA FBLN1 PSMA4 PIK3R3 CADM1 KIR2DL5A SECTM1 SNRPB PRKCA CHMP1A STAT1 EEF1A1 PARP1 CDKN2A NME4 CCR3 GCK RASGRF1 NGEF IFNA2 SLC25A6 RREB1 COX6B2 CENPA PRKAA1 OR11H4 DGKG C5AR1 CSNK1G2 CTBP2 SCIN MON2 ECH1 PTPRB ADRM1 H2AC15 RC3H2 YWHAH RBBP7 PI3 PML CSNK2A1 PLA2G2D GABRB3 COPA TNFRSF1A SARS2 PTPRC FCMR AMBP SHC4 NOX4 PIN1 FBXW7 SIGLEC7 ANPEP SMARCA5 EREG ITGA5 MEF2A H2AC20 CCNG1 APCS ORC3 MAPK11 PMF1 TUBE1 NTHL1 PLCG1 EXT1 RYR2 PRDM4 PKM SULT2A1 IRAG1 MAPK9 PSMC2 MASP2 RPS6 PDK1 CYC1 KLHL9 DBP PRPF31 FAS TXK PIK3R4 IL12RB2 POLR2K TGFA NSL1 PPP2R1A RPL22 PMM2 PLEKHA2 FGFBP1 GPR143 UBE2M PLA2G5 PIGO TJP1 KCNQ1 CARTPT FSHB H3C14 CYP4F2 PPP3R2 PPP2R5B PTHLH NDUFA13 INTS4 NR4A1 APTX LAMA2 MGAT4A TRPS1 ATE1 FADS1 CSPG5 HDAC1 KIAA1217 KCNA4 POLB CXCL11 TRIB3 CXCR4 C3AR1 NDUFS6 CLTC ECPAS BNIP3L IL21 MBD2 GLRB FGD1 ENO1 DMTN APOM MAPK3 CAPN3 TAF7 ZAP70 SPHK2 MAPK7 KALRN NKX3-1 MCM6 ERCC8 CHRNA7 MAP4K1 NCK2 PTTG1IP RTN4RL1 PSMD13 BNIP3 NUP58 IFNA21 DDX20 CLN3 ELMO1 ORC5 EIF1AX FUT2 OR1J4 TUBGCP2 KPNA5 CAPZA1 MAD2L2 RPS6KB2 RB1 IGF2R GIPR ATP12A EDEM1 URI1 HAS2 NT5C PKN1 NOTCH2 PSMD7 MYH11 TGFB1 KLRC2 CD70 HSPA2 IL3RA ARHGEF11 MAT1A KCNS1 IGF1 ATG3 RPS17 SERPINA5 VOPP1 GP6 RPS19 ARVCF PTGER4 SOCS5 CDK2 IZUMO1 NELFA DCTN2 CFL1 TLR1 HTR1F HNF1B CALR PARD6B FURIN DEPP1 CHEK2 NUP62 H3C13 DDX47 IKZF4 SLC40A1 KPNB1 HTR3B CAMK4 TRIP6 PAX2 RPL11 CUL5 MRPL41 MED14 TLR8 PIK3R1 MGAT4B CCS SLC4A7 GUCA2B ADSL BMAL1 CSK AZU1 APOF BARD1 STAT3 MMP16 GPBAR1 RNASET2 KCNMB1 SRC MED13 KIF22 FBL NMUR2 PYGM SRSF10 MYL2 WWTR1 SEMA4D CS PRSS2 KIF1B DPP4 CYSLTR2 APOA4 CD276 CTSZ SBF1 BMP4 SCN2B NOLC1 CCKBR EPC1 CDC6 EDARADD RPL10A COMT CDKN2C SPN CTSS SKP2 RDX GDI2 NCAPH CRIPTO HSPA1B CHRNA3 BRIP1 PGLYRP1 PRKCG CEACAM8 ATM IL20 KCNJ2 GRIK4 CASP8AP2 NCBP2 FYN HLA-DOB HLA-DQA2 CRYAA POLR2F PROX1 FFAR4 TPD52L1 GRB2 GNAQ AK3 FGF14 RGS4 GNB3 DNAL4 HYOU1 ADORA2A CNBP PAIP2 RHOB RNF139 PDE6B NDUFB10 HSPB3 GRM8 S100A7 VPS45 DMP1 TPST2 RPS6KA3 UGT2B17 PIK3CD EIF3J NHLRC1 EXO1 PSMD8 ITPR2 ID2 CASP3 BIK EP300 JUNB MAP3K3 SLC16A7 HMGA1 RFC2 FGD5 RIPK2 HPS4 PRKACB CCL5 EID2 CLASP2 DLG1 GLCE DRD2 KCNC3 HCCS LARGE1 RPS27A IL4 CXCL5 DHPS KCNF1 CHD1 SMNDC1 S100A12 BCL2L1 PEX26 KPNA1 SCP2 NHERF2 PEMT KLB EIF4B ILK DNAJC1 KL ARCN1 CD209 F11R TBK1 RELA PLCG2 H2AC19 CCNT2 CRIP1 PEX12 NDUFA3 INHBA MKNK2 NHLH1 ELP2 UGT1A9 ASGR1 PSMD11 SUPT5H SDF2 ATG4B CLN5 CDKN1B CDO1 PIAS1 JAM3 MYH10 CLIP1 FARSB PDPK1 LSM3 HSP90AA1 EDN2 CD40 POLD4 CLN6 ATP2C1 COL4A3 MAP2K1 TIMM50 CXCL13 TSSK6 PIGT CEBPB VPS9D1 PPM1M MAPK10 PSMA8 GJB5 GABARAPL2 MED31 CXCR6 HEY1 SIKE1 H4C8 IQGAP1 POMT1 CDK12 POM121 EIF2B5 FLT4 DUSP16 CD164 CACNA1G ROBO2

Column: 41598_2018_25357_MOESM4_ESM.xlsx-Pathway_database-Unnamed_63
Caption: we queried the induced DE genes in the MSigDB database32. Nine of the top 1**5**  Supplementary table 5
Genes (564): CSNK1D RUNX1 ECHS1 SERPINC1 KCNMB2 DUSP4 UBE2C MAT2B MYH9 FANCA MOS PIK3CB CALCA MTAP PSMD2 SKP1 MRPL42 NUP42 SART1 CARTPT PCSK9 PPP1CA ECD EHD4 GRB10 GEMIN7 HNF4A CARD8 ELOB CPOX EIF4G2 GALK1 SNRPD1 IGF2 PSMC3 FMR1 CYP4F3 PLCB2 RFC3 CD46 UBE3C EGFR MYD88 SCN4A CYP7B1 LGALS7 ERCC3 PTCH2 SIGLEC8 IQGAP2 NQO1 ORC4 EIF2B2 MAP4K2 HPRT1 PVR ERCC1 PIK3R1 HEY2 NT5C2 SENP2 CBY1 PLCG1 GPR176 BNIP3 EML2 EVL RPS27A CXCR5 KCNH1 FOXO1 CTDNEP1 IL13 MYH11 TLR6 ELP3 TAB2 PIGU BUB1 RPS2 HACD3 MED14 ATF4 CAPZA2 DDX21 LDLRAP1 HDAC10 DDX54 CALR FGF16 POLD1 SERGEF EXT2 ATP1A1 MAPK12 LAMB4 NOCT PF4 SPTLC1 CD9 FASN CCL7 MMP15 PRKX APPBP2 KLB CRYAB MAPK3 ILF2 EGF EIF1B H4C9 CACNA1S SRSF12 LBR HLA-DPA1 APH1A CDKN2A SEMA5A KCNJ4 HTR4 TSPAN8 PLA2G2E RNF19A PLCD1 DDX18 GNA11 RPS6KA1 CLN6 ETV6 BIRC2 ROBO1 ID3 PLCB3 KCNC4 MAP3K20 CLTCL1 EIF2AK1 ARFGEF2 ITGB3BP PLA2G4D BAX FOXH1 FGD6 DRD3 IRAK3 CLU KCNG2 BNIPL PRPF38A SULT2B1 DNASE1L2 HOXC6 TCEAL1 GNB1 S100B RPL26 GJB6 ARAF NFKBIB PKMYT1 ENPP7 CD24 TCAIM SPDYA PSME4 LTA4H RAG1 LARGE1 CAMKK2 AMFR NOTCH3 STK11 FUT3 CD74 ITGB1 CHD2 ARID1A KAT6B ADORA2B NRAS ADGRV1 SLC16A8 SRSF11 TUBG1 RPS3 VAV1 CD276 CBL ASPRV1 RAE1 SEMA4F PHLPP1 BCL3 OR1K1 PCDH1 MAOA GMDS UBA7 RPS6KA5 NAPA BUD31 DDIT3 NDC80 LAMA2 CDK7 PSMC5 RNF11 INS FUT8 PRKAA2 PGLYRP2 ST8SIA2 JUND DNM1 RNF14 MAP2K1 FOXP3 CYC1 BNIP3L PLA2G6 CSNK2A2 PRKCB FOS HLA-DRB1 RHOC DDOST SPACA3 TRAF2 NUFIP1 CNOT7 CXCL14 CCL26 TRAT1 KIR2DS1 ERP44 PPP1R15A ATP12A MBTPS2 IFNA21 VPS28 THBS1 PEX13 SOS1 ARSA HVCN1 APOC3 UGT2A1 KLHL2 IGHMBP2 CTNNA1 PSMF1 GCLC POLE KCNQ2 TUSC3 BCL2L1 DRD1 FOXO4 PPP2R1A ILF3 MTOR TNFAIP3 SLC17A5 CDSN EXO1 FOSL1 FXYD2 COX7A1 SMARCC1 PDK2 RPL32 EGLN2 BAD GTPBP4 PPIC KL CCR3 CYP17A1 RPS6KA2 SFN HSPB2 SLC4A8 CCNK CLN5 HAS3 PRKN H4C14 PIGS MED17 KCNS3 DLGAP5 HSPA9 PSME2 PLK2 BCLAF1 SLC8A1 RAB3D PKIA SUN2 RETSAT JAK2 PARP3 CASP9 INTS5 KCNJ2 NCS1 GC ELK1 CDC7 RCC1 GNB4 DMPK RTN1 SSX2IP KCNJ3 RXRA EIF1 NAP1L4 HTR1D CXCL9 SLC41A1 SPTBN1 RPL12 ATG4C LTBP2 ODC1 PPM1A H2AC16 BTK PLEKHA3 FGD2 DNASE2 CALY PPP2R1B TANK PLA2G4B USH1C CXCL2 COL18A1 CDKN2B EEF1D ESPL1 PREB PAX6 EPN1 SH2B2 GLP1R CEBPG GALNT5 HSPB7 TUBGCP3 PEX3 DPP3 CLN8 SCEL COX10 GRIN2A RELA TAP1 TLR3 NDUFB2 IFNA4 FBLN5 LMNA ATOH1 SNRPB2 DLG3 SLC25A1 MED4 ECE2 GPAM MGAT4B LNPEP CENPC PPP5C CACNA1H KRT15 LAMP2 CDK16 PLRG1 CYSLTR1 ICA1 ATG4A NOM1 PTHLH MAGT1 PSMA5 PLCE1 PPIA MAP2K2 EIF4A2 CNTN1 PTPRC CX3CL1 KIF23 AFAP1L2 LSM4 PATJ NHLH2 CD40LG PTF1A C5 NFX1 NSMAF NME5 KPNA6 UGT2B28 PRKACA DCTN3 SLC27A1 GCGR MAVS CHMP1A DGKI SCRN1 SRGN FBXW8 DOLPP1 HSPA4L CYCS SURF1 PPP2R5C ERCC6 CCR7 PSMD14 MFN2 NFAT5 MAPK14 ZC3HC1 AQP1 TIMM50 ITPR3 PROS1 GABRG2 OAZ3 C2 DERL1 TNFSF13 MCM7 SMAD3 ASAH1 RSF1 RASGRF2 TGFB1 PSMD8 B3GNT5 CYLD CXCL6 SHISA5 GMIP SLC27A6 GRB2 MYC UBTF BMPR1B UBE4B KPNB1 OR11H6 UGT1A8 PTPN11 RPS18 FYB1 PIK3CG COPB1 TIMM8B ZFYVE9 AGTR2 CCRL2 PAIP2B PPP2CB PITPNM1 INHBB NUP85 CSNK2A1 POLR2G CD2 FSHR RTN4RL2 CLIP2 VAPA XIAP PIK3CD CHRNA4 TXN RPS6KB1 MFNG CELA2B DYRK3 KRAS TP53 H2BC21 SERP1 DFFB PSMB1 TYK2 CHRNB2 CD28 RABIF SUMO1 PSMD12 CRIP2 RAMP1 ENOPH1 IL4 NDUFS7 CREB1 RNPS1 GSK3A MYH7 ORC6 ECPAS H2AC20 CUL3 COXFA4 AOC3 MMP17 KLRC3 TPI1 SMG5 PALS1 CHFR HLA-DPB1 JAG2 MAPK8 PEX7 SQSTM1 PSMD9 HRH2 CCDC88A CYB5A MRPS35 IGSF1 PTGER4 MEF2C POLR2L CIAO1 OXA1L IL27 CHRNE RTKN ATP6V0A4 FAS KCNA5 COX6C EIF5A H3C13 DAXX CCL25 AK5 CRMP1 CCR4 COL4A4 XPO1 FPR2 H2BC11 EDNRA SCLY CSF2RA PTPN1 PIGZ PIK3R5 AFTPH TAF8

Column: 41598_2018_25357_MOESM4_ESM.xlsx-Pathway_database-Unnamed_64
Caption: we queried the induced DE genes in the MSigDB database32. Nine of the top 1**5**  Supplementary table 5
Genes (571): EIF2AK1 H2AC17 SKP1 SNUPN TLR1 PHB1 GABARAP NFKB2 CDCA5 UGT1A9 SYCP1 GAMT INTS6 CDK17 EXOC5 EDEM1 HOOK3 RANBP2 HSPB1 GPAT2 FOXP3 KRAS TNFRSF10B RPTOR SNRPC SPTLC2 SNW1 CCL3 DDX20 LSM5 DUSP5 IFNA5 PTPRD ORC5 PRPF38B PDK3 HTR4 PSME1 HTR1E ST8SIA4 CXCL6 PSMA1 DEAF1 NAPG SLC17A7 ADGRB1 RPN1 PLG H4C11 RASSF1 PDZD2 EIF5A HRAS POLR2H TGFA CASP14 GFUS CNBP CIB1 PRKCSH SPRED1 KCND3 PSMF1 CAPZB PIK3R3 PLCG2 CD69 RAP1A PLCB4 SERTAD2 SCN4B PPID SLC17A1 NFYC CX3CR1 PRKAA1 CCR8 PMAIP1 CHMP1A FUS IRF4 EVX1 GLP2R GNA12 KIF1B NRP1 HNRNPAB MAD1L1 CCR5 PTPRZ1 IL4R ERCC4 CSPG5 EEA1 CSNK2A2 CTBP1 CYP4F8 TRIP6 DRG2 RASGRP4 CCNT1 LAMC1 NASP PREX1 CD28 UBE2D1 DLG1 DAD1 MRPL51 REPIN1 ERBB2 PGLYRP3 RPS27 COX11 RNF144B DNASE1L3 YES1 KCNA1 ARF6 MCAT TOP2A ERF FCRL2 EDNRA RAN COLQ KGD4 IGFBP3 GHRHR PRKAB1 RPS3A S100A12 MYD88 CNTRL GATA2 SOS2 SEMA6A TAF1 CDKN2C CD3E CCR4 TLR4 RPL26L1 PPP2R1A MAPK9 HASPIN EIF1AX RBM14 UGT2B4 PLA2G4D TUBGCP5 POLD2 MIPEP HDAC11 KCNJ4 ATG4B NDUFS8 HLA-DRB3 CLDN3 PPP3CA CXCL2 DNM2 CSF2RB URI1 MED6 GHRL DEK CP MALL COXFA4L2 PSMD3 MC1R TPTE ARID4A CNTN2 KCNJ3 EEF1A1 PSMC6 EZR PRKAR2B SNU13 SMAD4 FANCC FIZ1 OGG1 CLN6 AKAP6 NKX2-5 IGF2R GALNT1 MMP2 OR11L1 SLC41A2 GRIN2B PDE3A ID4 CD209 PSMB10 PSMC4 FGD4 PIK3CG ELK4 LEF1 ITGB1BP1 MAP4K3 SRSF5 DRD5 UTF1 HSBP1 LDLRAP1 RFC4 TKFC PDGFA BCL2L10 CXCL9 SLC25A10 CARD8 MED21 CNTN4 KL RHOG GSK3B TIMM9 ELANE NME6 UGT2A3 ARSB KALRN NECTIN2 CILK1 SPINK5 CSNK2B FOXO1 MT-ND1 RAB6C KLRD1 UBE2E1 JAZF1 RUVBL1 PPP1R3C PLCG1 STAB2 RPL23 DMC1 VPS29 CXCR6 LIG1 FZR1 MCCC2 TFCP2L1 CYTL1 TCF7 IGF2BP1 MAPK7 ERCC8 SAA1 SLC20A1 PARD3 CAMK1 CETP RPL24 TAF9 IL13RA1 FUT4 ERGIC1 ETHE1 FXN CD274 EGFR TNFRSF1A CHD3 CTNNA2 CBLB PGS1 ADORA3 NOTCH4 KCNH1 DDX11 MED17 CD34 NQO2 RTN4 RPS6KA3 USP18 MAPK13 ESPL1 TYRO3 PSMD9 GIT2 AIF1L KLF10 GCLC AFDN HSPE1 SRC EIF4A3 GNB5 RPS27A UHMK1 PLPP1 IFNLR1 BBC3 FANCA TCF25 PKIG OGA PLA2G4F CHRNA6 H2BC12 RAMP2 PACS1 MYH7B CARTPT TGFB2 CCR1 BNIPL POLE2 STAT1 MAP2K1 GNB2 CD48 CBLC GJB7 NDUFB3 PIK3C2A MIB1 SKP2 AGER TRAF6 PIGT FPR2 CTNS C5AR1 NFKB1 PLK1 TPD52L1 KCNIP2 CFLAR HEXA G3BP1 H3C15 KCNH2 MYOZ1 C3AR1 CDC23 CALCB BOK PIK3CD EPC1 FDFT1 DRD4 CD27 SRSF12 KAT5 TRAF2 KHDRBS3 SLC2A4 DBP H4C15 EGR1 HLA-DRB4 MAPK1 INSR PTHLH KLF13 CUL4A DAZ2 CDKN2A SHH CAND1 KPNB1 MEP1A SMAD1 KIF26A GABRG3 RAF1 KIR2DS3 MIB2 NEK2 VCL PEX14 RAB4A ECEL1 SLC9A1 PSAP TBK1 PSMA6 TUBGCP3 TXNRD1 SEC31A GLI1 CACNA1S ELP4 POLR2A DNAJC5 TNF GNE ROBO2 ATP6V1B1 SGSM3 HTR6 ARFIP1 KCNQ3 PIK3CA PRDX6 CGA COL1A1 AQP2 UBR3 PRPF4 SDS SLBP PSMD14 PPP2R1B EGF PML KCNJ5 RELA NRG1 PTPN6 SLC4A9 FURIN IFNA4 GCLM HLA-DPB1 COL1A2 IQGAP1 NKX2-2 BNIP1 MYH6 H4C14 MMP16 NT5C3A PMS1 SNRPD2 TYR SOS1 SFTPD KCNB1 IGF1R DDX56 ATP1A2 CACNA2D1 MT-CYB PIP4K2B PIAS1 CA5A PIK3R1 NOX1 ASAH2 ST8SIA2 CSGALNACT1 RGS1 MGAT2 FBP1 PPP2R5A ZFYVE9 DEGS1 SMG6 PSMD2 DNASE2B CIRSR NFATC1 APH1B AFG3L2 CSNK1E ATG4D PRL GRIA1 PPP1R13L MAOB KDM5A BECN1 NUP88 KCNA6 VCAM1 GCK TAMM41 ARHGAP45 NOP10 PLA2G2F PRKCG PIGV DRD1 POP4 CCL27 LLGL1 ATP1A1 ATF6 SPTBN2 OR1L1 DERL2 PRMT5 KCNMB3 CSN2 CCNH RPS20 COMT EPN1 PPM1A CENPF AQP1 CALR RPS6KA2 CFHR1 RPS19 FGF17 ATN1 RPL32 CENPH KLHL20 TAP2 MYL6 EIF4G3 PSME4 BAK1 CAMK2A BIRC5 FOXK2 EIF2A SERPIND1 SLC25A11 SH2B3 SEC22A PICK1 CYP8B1 OIP5 ATP8B1 DDX23 BRS3 LEMD3 COPB2 SART1 PPP1R9B DGKK NRAS POLR1G APOE BIRC3 GRB2 LMO4 LTBP4 MCM8 HDAC5 SMARCC2 CDKN2B ILF3 DPH1 NEDD8 APH1A PEX5 BUB1B IL17F ECH1 COX7A2 PSMD13 AMHR2 FCGR1A CREB1 BCL6 KRT17 CASP10 LMNA PCSK1 SLC27A2 H2BC21 OR7C1 GRK1 CIMAP1B CHRNB3 PPP2R5D
